Paper: PMC12176342
Gene lists read by software from the paper's tables and supplementary files (Rummagene). Names were converted to human gene symbols, whatever the organism studied; row order is not kept.

Column: 1806-9339-rbgo-47-e-rbgo27.nxml-Table_4-Variant_subtype
Genes (10): ATM, BRCA2, PMS2, BRCA1, PALB2, MSH2, BRIP1, MLH1, MSH6, CHEK2
